Paper: PMC8874574
Source: Rummagene, which extracts columns of genes from supplementary tables. Genes are given as human symbols even where the study used another organism, and not in the table's order.

Column: materials-15-01526.nxml--Sample_Glass; materials-15-01526.nxml--Unnamed_0
Caption: the matrix. The average of the elementary weight percentages was obtained for each sample (**Table 3**)  The average overall chemical composition of xCuO∙(100 − x) [CaF2∙3P2O5∙CaO] glass system by EDX analysisSample GlassMC1C2C3C4C5C6C7C8
Genes (6): C2, C3, C4A, C5, C6, C7
